Paper: PMC12351910 (part 5 of 5)
Gene lists read by software from the paper's tables and supplementary files (Rummagene). Names were converted to human gene symbols, whatever the organism studied; row order is not kept.

Column: 12864_2025_11944_MOESM10_ESM.xlsx-ES-Gene_Name; 12864_2025_11944_MOESM10_ESM.xlsx-ES-Symbol
Genes (2280): LDHA, EFHB, DNAAF5, STX16, GRB14, SEC22A, MED19, CANT1, KHDRBS3, SNRPF, CWC25, MLF1, THSD7B, CDC42BPB, DIS3L2, DAAM1, BPHL, RAD54L2, RIMKLB, LIAS, NDUFS6, DRC9, NRG3, RAB40B, UBALD1, DYRK2, NME6, CTNNBL1, MRPS28, SNAP29, SH3GL1, AFTPH, TLL2, MRPS12, RPS14, CYB5A, GNLY, ATP6V1A, HMGN1, FAM184A, ST6GAL1, TEKT2, RSPH4A, AGPAT2, MATR3, HTR1D, KIAA1328, PNPLA7, LYAR, TAB2, TSPAN7, PSMC5, DYNLRB2, RMC1, SMOC1, MED20, MAIP1, USP2, HERC4, NPC1, QKI, ZFYVE28, PFDN6, CIAO1, CCDC89, IRF2BP2, LRRC57, PDXP, MPPED2, PDCD2, SYNE3, EFHC2, PARP12, MSL2, DUSP15, CEP250, SLBP, PCNX1, MAP1A, TPT1, FAM114A2, PARP9, KIF2C, BCAS1, UBE2R2, RIOK2, RBM27, KIAA1671, TEX2, TSTD1, COL8A1, TMEM170B, TRMT13, NUP98, TTBK2, ARID4B, BOLL, ANGPT2, WASHC1, RBM15, CAMK2D, RFX2, CCDC39, NQO2, CYLD, IQUB, UBXN4, TEKTIP1, BCAR3, USP12, RAD51, DCUN1D4, DHX8, FEM1A, NDUFB4, SLC24A4, FBXO3, GPATCH8, FMR1, INTS11, PCBD2, ZDHHC6, SVIL, ZFAND5, PPA1, TMEM35A, MOB3A, ECPAS, ACTR10, ARHGEF18, CHRDL2, ELL2, GLE1, ANKEF1, RASSF8, ACR, NME9, PIGF, ARFGAP2, TUBB4B, ALKBH1, FBXL13, URM1, CHMP3, ZC3H12B, ELF2, H2AJ, MOB1A, FAM241A, TPPP2, MIEN1, AMY1A, F9, RBBP8, RMDN1, VMA12, TRIM71, FAT1, PPP6R3, ISCA1, DPP4, NDUFA2, AP3S1, PDCL2, CAMKK1, FBXO30, MED26, YIPF3, ELP2, WDR26, SKIL, LARP1B, MINDY1, CC2D2A, ILRUN, BTD, DIAPH3, LARP4B, SLC25A15, EFHC1, ATRX, SHKBP1, DOT1L, PCDH15, AMDHD2, SEC14L1, EDF1, CD82, ADRM1, SCNM1, BAG1, CDC20, FA2H, PRKAR2A, SAYSD1, PDCD5, DPCD, ERCC6, STIP1, THAP1, ENTPD4, SSB, MRPS15, MXD4, TPM3, LSM1, MCAT, P4HA1, AMPH, PIP4K2A, TSSK3, IFT57, C11orf97, MAPRE3, CDK19, KDM3A, NUP58, SCAMP1, MCM3AP, MYRIP, TCFL5, LIN9, RANBP10, GDI1, DNAI1, LYSMD2, MOB4, CIMAP2, FGFR1OP2, OXNAD1, BASP1, TMEM81, UBXN11, DNAJB9, ALDH5A1, AIF1L, CLMN, AHSA1, HACD2, JKAMP, DUSP23, COQ7, NFE2L1, SYNE2, SOAT1, ANKRD12, STMN1, SLC25A25, ANKRD13C, CFAP161, PUDP, KIF4B, SMG6, SULT1E1, SIRT4, DESI1, BMAL1, ABHD17A, CFAP57, RAN, CYP2U1, PPP1CB, SPATA18, YIPF5, C1QTNF12, TTLL7, LOXL2, TRIP12, RTN4IP1, RANBP17, POC1B, RALA, LZTFL1, ZNF827, UPP1, VCPIP1, CISD2, GNPDA2, LAP3, ESYT1, RGSL1, PRPF3, GFI1, NEURL1, EDEM3, DRC11, IMPG2, ACSS2, KDM4A, TMEM178B, KIF3A, RNF6, DCUN1D5, CFAP126, CFAP44, RFX8, G6PC3, NUP54, HAPSTR1, TRPC6, FKBP1A, DCTD, COPS8, ARHGEF10, DLGAP4, NFIL3, NDFIP2, EIF2A, IL17D, CPNE3, FERMT1, CXorf65, RRM2B, CAB39, RERE, RTCA, CENPM, FBXO39, PDCD10, NRG4, SH3KBP1, USP1, FAXDC2, FGB, RNF149, ANKRD26, LARGE2, NUFIP1, CUL4A, ITGAV, PIGA, RPL24, CLXN, RASGEF1A, RNF13, NDUFA5, JAG1, ZFAND3, SLC25A16, NCOA4, NFAM1, IFRD1, DRAM1, ARHGAP19, PITPNA, MPHOSPH8, RERG, DERL2, METAP1, IFT46, HM13, RPS6KA5, PAXIP1, ZNF451, RECQL5, PLIN2, CHEK2, OSGIN2, DCPH1, HNRNPU, CNOT7, PRPF38B, NRDE2, CUTC, UBE3A, CEP55, UBXN6, ABCC1, AGBL5, ZPR1, FAM221A, NSL1, DRC7, CFAP300, FAM120B, PRKAB2, CCM2, CACNB4, RIBC2, NRDC, CPAP, TVP23A, CFAP221, TMF1, RPL19, DBNDD1, DNAH7, GRTP1, GKAP1, NHLRC3, ATG3, SLC2A8, MTMR14, MORN2, POLR2H, CCDC6, GAMT, DGAT2, MAPKBP1, CENPF, EIF4G3, ZRSR2, RANBP1, MBD4, ZNF618, CHKA, SAP130, RPA3, UBE2Z, PCMT1, FSD1L, CBY1, AKAP17A, ENO1, WRAP73, NUSAP1, MORN3, DHRS7, PDHX, STRADA, CEP164, GNG10, ACTL7A, LRRC18, DNAH12, NAALADL2, ADGB, SDR42E2, C21orf140, PPHLN1, PIERCE1, RNF114, SLC2A14, GAPDH, NUDCD3, CHD1L, RAD23A, COQ3, NDUFS3, TCEA2, PDHA2, COX4I1, TXNL4B, SLC25A6, PMPCB, YTHDC2, ARL3, DENND1B, SLC33A1, NONO, PELI2, DNAJB14, GNB4, MORN5, COQ10B, PPP1R42, LDAH, XRN2, ARL4A, POLR3A, IP6K2, PRSS12, CDK5RAP2, LYST, IFT22, IAH1, ERGIC1, RRP7A, AKTIP, ARID3B, CFAP206, CDC26, P4HTM, MEI1, AIDA, NEGR1, CRKL, TRMT61A, KBTBD2, GINM1, CLNS1A, LRRC3B, CDV3, PSMB4, SMKR1, SIRT2, E2F8, BEND7, OSBPL8, BLTP2, ECT2, HSBP1, SDHAF2, ANKRD40, ELOF1, RPL3L, PHTF2, EEIG2, ZCCHC2, ALDH18A1, SLC22A5, RNFT1, SLC39A9, SEC13, TMEM254, MGA, CSRNP1, ARMC6, CAVIN2, HACD1, TOMM20, ZBTB33, CYP51A1, ING5, CA2, CETN3, BMF, ACBD7, SUMO3, SMC5, RIN2, RIOK1, CDK11B, NUP35, MNS1, MARCKSL1, DRG1, FEN1, MRPS25, CCNH, AK7, ABLIM1, SPTY2D1, CHPT1, ARFRP1, PLEKHA3, USP38, AKAP13, PRR5L, MBNL3, UBE2H, HSPA13, DYRK3, JOSD1, EPC1, FBXO34, BRD7, CHURC1, PPP1R9A, TBC1D20, JAKMIP2, C1orf232, COX19, ZPBP, CYP46A1, DCTN6, NDUFS8, METTL2B, EIF5A2, TUSC3, CEP97, WDR20, TBP, PTGER3, NAA15, TBPL1, ST3GAL5, VPS18, INTS12, GPCPD1, MCM10, CPLANE2, SPECC1, XRRA1, KIF27, MMADHC, RNF20, DUSP21, CADM1, ORMDL1, EIF1, SLC4A3, STAMBPL1, DCUN1D2, THAP8, PKIG, CIMIP2C, CBX1, ANAPC2, CAAP1, TXNRD3, ORC4, ALAD, MTOR, ATRN, DAW1, COQ5, PWWP3B, BBS12, TUSC2, COA8, CCNL2, TACC3, GRAMD1C, SETX, USP7, AURKA, TSPAN15, HEMK2, PUS7, EBAG9, PSMD4, KIF23, GPI, RNF139, PHTF1, RNF141, ZMYM4, SLC71A1, CENPK, TMSB4X, MRPL47, PTPRA, RPS27L, DNAAF4, DPM1, ANKRD61, ATP5PD, TUBG1, FMR1NB, FBXO22, KDM5B, MACROH2A1, DAPK2, EYA3, TERF1, RPL3, MGAT4D, RBM34, GET4, CENPC, SLC30A9, CRY1, NAB1, PPEF1, VTI1A, STK40, RNF19A, MRPL18, NDUFS2, FKBP3, CAPZA3, IKBIP, LACTB, PSME3, GPM6A, CSNK1G1, NEK2, VEZT, COQ6, LARP7, ENTR1, SRSF10, PICK1, MAP7, MELK, GOLM1, KPNA4, ZFAND6, XYLT2, TASOR, STK11, NPHP1, PPP1R36, MCPH1, GPX3, CKAP2, DTWD1, CDC37L1, TANGO2, UBE2Q1, YPEL5, EEPD1, TMEM126A, TMC7, AK6, LCORL, CEP43, DRC3, MDGA2, DNM3, ACSBG2, CASC3, RCHY1, SUSD6, TLK1, SOX6, TRABD, SIK2, PRPSAP2, MYCBPAP, SGMS2, HSF1, NDUFAF3, CKMT2, GPATCH2, ASAP1, SRR, MRPL28, DAZAP1, LRRC46, NFAT5, FBXL5, LITAF, FTSJ3, EIF2B3, DNAH8, KIFC1, DNAJB4, ADAT2, LRRFIP2, OPTN, CLK3, DAB2IP, RSPH3, OPN3, CEP44, DSN1, GLIPR1L1, BLOC1S5, LYSMD1, MRPL40, RWDD2B, KIF20A, CTPS2, PPIL6, CORIN, RANBP3, ITM2A, LRIF1, ZNRF2, ZSWIM7, BRAP, CKAP4, XRN1, SLC25A5, PRDM4, ZFYVE21, HPCAL1, WDR64, ZRANB1, SIAH2, PLCZ1, G3BP2, ETF1, HSD17B4, CFAP90, MRPL23, COPS3, ROPN1L, TNPO1, KCTD9, CAVIN1, ATG101, SEL1L, GOLGA1, AAMDC, POLR2I, PMPCA, CCDC166, PITX2, ZNF207, VPS37A, PRPF39, DNAAF6, OTUD3, ZFC3H1, TUSC1, SUSD1, PACRG, MIXL1, ZNF346, SLC35F3, PPM1K, RBFA, EIF2B2, EIF3L, EHD3, WDR27, SASS6, NDUFB5, SNRK, MED28, DNAAF2, CREM, MRPL36, NDC80, EIF2B1, RBX1, CCDC61, THOC2, PTP4A2, EIF4G2, JPT1, AFG2B, MTFR1, STON2, SLC25A24, DEPDC1, ERCC3, HTD2, EP400, EFCAB3, ARL6IP5, SORL1, TPX2, FAM149B1, TAB1, MTMR9, NSFL1C, BSDC1, PCMTD1, SNX16, FGD6, POPDC1, SH3GLB2, RAP1GDS1, DUSP29, NDUFB2, RRP1B, NDC1, CCDC40, TMEM266, CFAP263, DIAPH2, ATP5PB, RAD51AP1, AFG1L, LDHB, TMEM231, FEM1B, YBX1, ARL6IP4, EWSR1, CEP85L, SPSB1, DLGAP5, FKBP14, PSMA5, SPMIP2, CFAP45, KCNC2, GALNT3, MGAT5, RSPH1, TTLL10, USF3, LEPROTL1, KATNIP, CEP57, ARHGDIG, PCDH10, RNF38, MFN1, S100B, EIF4H, ACAD9, RFC1, OSBPL1A, UBOX5, MRPS2, FDX1, AMER1, THOC1, SDF2, RNF144A, CREB1, UPB1, MPC2, TSPAN4, UBE2A, CFAP107, APLF, ZEB1, XPA, SGSM2, NET1, SRPRA, INO80, SPCS1, NKAIN2, CIBAR1, ZBTB46, HYPK, GPR137B, CRTC1, CCDC88A, ZFAND4, IP6K1, BRD3, CDK1, RNF217, MBTD1, ARHGAP11B, ATP11A, DNM1L, CAMSAP1, DNAH10, SMARCA5, H3-5, SEC63, ANK2, TICRR, CEP41, GRIN2B, UBE2B, NFX1, IDH3B, HASPIN, MEIOC, HYDIN, RAD23B, CIB3, MKKS, UBE2U, LRRC75B, PCCB, YWHAZ, CPSF3, ERO1B, PKNOX2, OSER1, EIF4E, XBP1, FER1L6, CEP162, RAC3, BIN1, OSGEPL1, COQ10A, LRRC34, YPEL1, EVL, RCOR3, SPATS2, WDCP, USP20, ATP6V1C1, TMEM53, DIS3, ECHDC3, MSRB3, IDH3A, XRCC6, GLRX5, AFG3L2, ANLN, FBXO48, PKDREJ, SYPL1, IFTAP, NOLC1, ACP2, MYO18B, SH3BGRL2, LCA5L, TTLL13, PDZD8, SDE2, IFT54, SLC24A5, COPS7B, AGAP1, ASCC2, FZR1, MGAT4A, CDH8, ORAI3, ASPM, BACE1, KCNU1, ANKRD66, DHX37, SFMBT1, CFAP91, DNAAF1, AKIRIN2, RWDD1, CAND2, MTHFSD, TRIM42, JMY, LBX2, SLC25A21, SPG7, REEP5, RCAN1, EPHA4, STOM, NUP62, GSKIP, RNF10, ATP5MJ, TMEM250, NDUFV1, PAM16, PTPN5, PPIL1, BLOC1S6, TMEM150C, ZMYND10, ADAP2, HPS6, NOVA1, LARS2, FNDC11, BUD13, POFUT2, DNAI4, R3HDM1, IGF2R, B3GAT2, ORC6, CRIM1, HMBS, CACUL1, EZR, RNF4, AKAP1, CCNK, SUZ12, DHX38, PDCD7, DEUP1, CBY2, OPA1, ADSS1, SVIP, PENK, NSMCE3, LCP1, AKAP10, NUDCD2, PEF1, NDUFA6, CDADC1, KIF11, SCLT1, ARFGAP1, CRISPLD2, C7orf57, NPHP4, LRRK2, TPPP3, TAF3, ACBD5, MRGBP, CHAF1B, PGM2L1, ACER3, MKRN2, NUP88, NME5, SLC26A8, CD86, MAGT1, SLIRP, ATL2, RC3H2, RNF216, PDPK1, VCF1, TFB2M, DHX15, CCDC148, BUB3, KIF18A, CFAP298, PPIL2, ATP6V0E1, SDC3, PLCXD2, ONECUT1, AK9, KLHL5, LRRC51, OMA1, FBXL18, SLCO4C1, NKAPL, RNF138, TRIM33, E2F6, EML1, KALRN, MRPS11, ARMC2, PKLR, FTH1, TPST1, ELFN1, TAF5, TMBIM4, DAGLA, MMP2, CENPH, HDHD2, STAG3, RAPH1, MELTF, LRRC56, TRMT2A, EMC6, MASTL, SMCHD1, INPP4A, ZC3H11A, DNAJB13, STK38L, TSLIG3A, PIMREG, KLHL14, DLG5, PSMD9, SNIP1, BIRC5, CNTFR, POGZ, ANGEL1, STRAP, MRPL35, TAAR9, NOB1, NEXN, REST, EFCAB10, TFIP11, TTC8, PGPEP1, COX6A1, BPTF, WDR25, SEPSECS, PDAP1, BMP6, ALG11, LRRC52, SPATA6, GSK3A, FAHD2A, TAF10, SAP30L, EGLN3, SPMIP4, MAP3K3, DNAH3, RLF, PSMC2, PTPRG, PCYT1B, TRNT1, EXOC4, HSPA8, PSMG2, PPM1H, SASH1, AAAS, CRADD, CFAP100, SLC13A3, ALKBH4, UNC119B, RANBP9, SIMC1, IMMP2L, CDK17, CNOT9, SYTL1, KGD4, DYNC1LI1, MOB2, DIP2A, EEF2, EPCAM, NECAP2, TMEM87A, TMEM106C, ACACB, DDX3X, EHBP1, PABPC4, RFX3, ARMH1, MEAF6, RUNX1T1, DNAAF9, LIN52, SYAP1, HIRA, RIC3, PANK4, SBSPON, ADH6, NELFCD, PER3, CFAP70, RETREG3, TDRD7, CFAP68, C11orf91, FNTA, KIAA0930, ABTB2, RANGAP1, SLC25A48, GSR, MOSPD2, SNRNP48, KIF1B, SOWAHA, DNTTIP2, FUNDC1, JUN, CEP70, ARF5, ODF2L, TTC29, PAQR7, SKP1, TXNDC9, PEX6, GATA6, MAK, SLC35E2B, SLC35F5, PRR5, LIMA1, ZBTB26, AMFR, SERPINB6, MRPL10, RCL1, YIPF6, NEMP2, PCYT2, MEIG1, PRDM16, NAPEPLD, MRPL51, SCCPDH, CNOT11, RAB41, RUFY1, FMC1, ANKRD17, MAPT, SPMIP7, KIF26B, HENMT1, SPACA1, CKS1B, MLLT3, PTBP3, PNPT1, NEK9, LPCAT1, TMEM120A, RABEPK, TBC1D22A, ELOVL5, CCDC60, TTLL11, CSGALNACT2, LHX1, PFKP, SPRTN, CSE1L, PPP3R1, ERICH6, CAMK1, CSNK1G2, EIF1AX, CKAP5, STAMBP, OGDH, FAM53A, STXBP5L, TMEM203, DST, PAN3, USP3, CCDC63, ERAP1, TMEM208, IFT38, BAZ2B, RNF130, LATS2, LRRC43, NDUFS4, SPAG17, SNX1, PACC1, ACSL3, CHST6, PRADC1, PHF13, NAA30, PSME4, CFAP96, LPCAT3, UHMK1, MIA3, ATXN1L, TGFB2, PIAS1, MCU, BIVM, AGFG1, MYBL1, UFD1, SUCO, TBC1D1, PTPN2, DNAH1, OSBPL10, NAV2, KNSTRN, B4GALT6, TANC2, SRSF4, LTN1, PUF60, RABL3, PDE10A, CCDC14, SEC11C, KANSL1, GUF1, NATD1, IFT27, DACH2, RBM43, PARS2, YWHAH, PRPF40A, ERMARD, ATP6V0B, NR5A2, UQCRC2, DYDC2, PIK3CB, SELENOF, TRIM45, MACROH2A2, DNAJC16, C6orf89, PHKA1, TTLL2, CALCRL, HSPA4L, ACOT7, FBXO5, SGCB, SEC22B, UBXN2B, C17orf75, SCAMP2, EIF3G, RBM33, ERCC4, ASPH, SIRT1, CFAP418, NECTIN3, WAC, TP53INP2, DBF4B, TUBGCP3, APIP, CENPA, BZW2, DTX3L, NEMF, FBXO15, ECI1, PFN3, PSME3IP1, CNST, CHN1, FAM32A, CDCA3, FBXO21, DDX21, CIMIP3, PSMB5, PALS2, OTUB1, COX7A2L, KLHL21, UCK1, XPOT, SLC40A1, ALYREF, CDC42, AUH, ARG2, PLK4, TMEM255A, KIAA0825, SPG21, POLR2M, GLT8D1, MAPRE1, CDIP1, GPS1, HADH, COX17, MYO1A, NRBP1, MALSU1, SRD5A1, ADGRG2, FERRY3, PM20D1, HNRNPK, ZC2HC1B, NPLOC4, LRP2BP, ALOX5AP, SHC3, SLC25A20, PNRC1, DRC8, DDHD2, PSPH, PAK1IP1, DPYS, RTF1, RASSF3, RAMP2, ASH2L, AKAP8L, CHCHD2, PTP4A3, JMJD1C, YIF1B, TMEM131, GIGYF2, ATP5MF, CHMP1B, GOT1, DTD1, MYH11, DRC5, RPL27, ZDHHC13, PON1, RAPGEF6, CILK1, PPP1R7, ZZEF1, RPS3A, KATNAL1, CRLF3, NFYA, CLIC4, PIM1, SAXO1, IBA57, PASK, CEP104, REPS1, GATD1, ARFGAP3, PEX3, ARIH1, CACNA1D, JAM3, DSTYK, PPP2R5A, TADA2A, LAMTOR3, ERLIN1, MTX3, MVB12A, DEGS1, PNN, SPTAN1, ACYP1, TXNDC5, KAT7, AHI1, CCNC, DRAP1, SERTAD2, PRDM10, CELF4, EPN2, CIAO2A, SPACA9, DMAC2, RBM7, TMEM222, CNTN1, ENPP4, HK3, TOP2A, OTUD7A, RAB33B, NAT10, USP6NL, CFAP144, ADIPOR1, NUDC, IPO5, RGS22, POLQ, BUD23, NDUFB6, PPP1R21, CAMSAP2, PPP1R8, HSPBAP1, KPNB1, KRT17, DDRGK1, NUP188, NSMCE1, KLHDC2, FBXO16, SIPA1L1, CAPRIN1, PABPC1, RAB33A, H1-10, TMBIM1, NDUFA10, YTHDF3, ALKBH5, SPEF2, C1D, PGAM1, DNALI1, UPP2, PAIP2B, MARCHF11, CLIP1, L3MBTL2, TFAM, TIMM13, DNAJC24, SEC31B, PCYOX1, BNIP1, ANO4, RNF41, NAPA, LSM12, CCDC88C, GAR1, FNDC3A, LMAN2L, NELFE, TIMM22, STAB1, KCNS3, MYCBP, NDUFS1, NSD2, DIDO1, C2orf76, CEP20, ZC3H15, MACO1, DENND4C, TNFRSF21, VAMP3, PPM1D, DNAJC17, NCBP1, MIER3, USP19, ACBD3, UBLCP1, FANCM, UBE2D2, FLOT2, ANKRD50, CHSY3, TCP1, ARPC5L, COIL, NUP50, HERPUD1, ABCA3, MDM4, DCTN4, TCTN1, SETD9, BOC, SENP1, FZD3, ASB13, MRTO4, VPS13A, HACD3, ODF2, TMEM39B, COXFA4, SMIM14, MPI, UPF3A, CHMP7, CIB2, NPRL3, TOGARAM1, DMXL2, YOD1, KIF2B, MOSPD1, ZNF598, ADIPOR2, RNMT, SLC7A5, TRIM37, VWC2L, RNH1, SLC39A3, HSCB, HAT1, DNAI3, MANF, BRD8, ATRIP, AXDND1, UBB, SENP8, TXNDC15, CYB5R5, UBE2J2, TPRG1L, STIM2, GNAL, STRN, YPEL2, CAPN10, CDS1, CAPZB, LMTK2, CGRRF1, OSBPL2, MLST8, RPL35A, PACSIN2, TIPRL, MAPK4, ZMAT5, CENPQ, TPD52L2, TMEM132B, NDUFA8, MLF2, HIKESHI, TIMM23B, MRPL37, TRMT9B, LAMP5, SLC4A8, INTS1, FBXO25, ITPA, SUN1, ZNF513, CCDC77, SLC67A2, TMEM33, DDX5, RPS6KA2, PRLR, MAT2B, CIMAP3, UBE2I, DALRD3, RTTN, GPAT3, WBP2NL, SBDS, MAD2L2, FBXO9, PEX11A, SLC25A3, GRHL1, HBS1L, POLR1F, DNA2, TOLLIP, SLX4IP, PAFAH1B2, MAN1C1, UBR7, CCDC32, WASF2, FBF1, TBC1D5, STYX, ATP6V1D, CTTNBP2, FAM81A, FBXO8, CENPX, COPG2, MTHFD2, RBM48, ABHD17B, RYK, SSRP1, FAM168A, MPC1L, RACGAP1, DAP3, FEZ2, PCYT1A, UBE4A, NOL7, CLTRN, BDH2, RMDN3, NME7, CTSA, CEP83, PDE12, GK2, YDJC, FAM120A, RGL1, SUGCT, MICU1, ACTN1, DPYSL4, LRRC8B, FASTKD1, BORA, CCDC92, ISCA2, ELMO2, NKRF, OAT, DHRS7B, FBXO31, ALG2, BLTP1, SURF6, NBEA, ARL13B, CDC14B, FGF18, RCN2, ANKRD44, SMC6, CROT, RPP38, FNTB, ABCG1, VCPKMT, SMARCE1, EPRS1, MAML1, CTDSPL2, SPC25, MAEA, NMBR, SLC4A11, SPHKAP, B3GNT5, ALDH1A3, ZNF644, EPB41L2, UHRF1, TMEM138, SRP19, GSTO2, LBR, EIF6, SVBP, PRKAR1A, CCNB1, CBX7, APC, IFNGR2, VASH2, EIF5, FRRS1L, BYSL, TEKT1, DHX36, DYNC2I2, STK35, ABTB1, HMMR, VPS4B, CNN3, BCLAF3, MRPL44, MMD, VWA3B, MYO5A, RAB8A, PARP16, DRC2, TRAPPC6A, REXO1, ARL5B, HPCAL4, CCDC112, EXOC6B, MED29, TPR, CNOT8, CRYM, LIN7C, TEKT3, ARX, WBP4, DCAF12L2, ESYT2, TNKS2, PIGC, XPR1, OSTM1, BOD1L1, PIBF1, ACTL9, TEDC1, HIP1, CEP95, POLDIP2, NDUFAF8, GSPT2, IFFO1, CTNNBIP1, GMPS, NFRKB, SGSM3, CHMP2B, ACTN2, BICC1, TEKT5, HSP90AA1, PDRG1, ARL2BP, PLAA, SPATA4, ASF1A, SAP30, TENT5D, PEX1, HMGN5, CUL3, DERL3, C22orf23, NDUFS7, NDUFA13, FCHO2, TMEM63C, CSNK2A2, C9orf85, RMND5A, VPS26A, PTTG2, CCDC174, ABCF2, CENPT, DUSP14, CDKL5, OSBPL5, TMCO1, CCDC146, PCNT, CDK9, PSMD2, RARS1, SPAG6, SLC2A5, DRC4, FRS2, BBS7, STK17B, PDK3, DR1, CATIP, SLC66A2, TDRD1, KCNK7, PHPT1, KPNA6, ABHD2, TGDS, POLD3, TMEM121, RAB8B, ZMYND12, EMC7, BAZ1A, RFXANK, IRF2, ZNF622, PRDX6, ZC3H12A, UBE2O, GGNBP2, CDKN3, RAD21, HYCC1, RABGAP1, PIH1D2, TIMM21, ZBTB18, CCS, CKB, NOP58, ADCY9, PGR, GADL1, LARS1, SARS1, SNX12, ETAA1, TBC1D13, DTX2, PSMD13, WDR45, CUEDC2, HMOX2, GAL, SPATA17, ATP5F1D, VKORC1L1, KPNA3, C8orf88, CIMIP1, RRP15, USP5, NUP42, ARID3A, ZNF318, TMEM50B, NCBP3, WDR17, HSPE1, PRLH, CDCA4, GBF1, USP4, MIMS1, CCNA1, PRRT1B, FXYD6, TEX36, RNF113B, RBM23, CENPU, TMEM47, XDH, SARAF, ARHGEF9, NMRK2, MUL1, ZC3HAV1L, CKS2, CDC5L, CCDC27, RRS1, DNAI2, LANCL2, DNAH17, PRTFDC1, RAB11FIP4, UBFD1, TRPC4AP, MORC1, RFX6, ZC3H11D, RNF128, NCOR2, PINK1, PCGF6, ZC3H3, STMN4, B9D1, DNAJC3, YIPF4, C17orf67, SOX30, NUP214, VGLL4, SPMIP6, KIF13B, BORCS6, CFAP58, EMG1, CFAP77, USP48, TMEM79, REM1, MPHOSPH10, KXD1, PPM1B, CEP78, NDUFB10, SON, VPS11, PITPNM2, PRR11, IRF6, EIF3D, ANK3, CNOT10, NUCB2, PRC1, RNF175, UBE2D3, RPS6KA3, KIF21A, ESPL1, TMEM209, ST7L, NIT2, IFT52, CDC37, NSMCE4A, MDH1, MRPL54, SYT16, HABP4, VOPP1, SGTB, UBA52, SNTG2, PAQR3, ATP5MG, FAM171B, PIN1, SDHAF4, YME1L1, TRIM36, C5orf34, NF2, PTRH2, SYNJ2, HDDC3, IFFO2, MSRA, HIPK2, STAM2, LIN54, BROX, PGS1, ZC2HC1C, TAF13, PFDN1, COPS5, SRPK1, PPCS, CEP128, SPOUT1, SHOC2, UBE2J1, NCBP2, LSAMP, NAPG, GNAI3, AGO3, LONRF2, SPDYA, SYCE3, RSBN1L, PHC1, BRAT1, RAE1, WDTC1, OLFM3, ABAT, PDIK1L, IPMK, ABHD13, WDR12, ISG20L2, AMN1, CNNM2, URI1, COA3, CNOT4, RBSN, KDELR2, TSGA10, ZFYVE9, KDM1A, KLHDC8B, PITPNM1, HSPA2, PHB1, HDIP1, CREBBP, MAP2K1, USP16, SMC2, SERP1, CD2AP, SLC25A46, STIM1, VAMP7, GPATCH2L, DNAJB2, ERI1, ZNF367, MYF6, ENTPD5, RAC1, AP1S1, AKAP14, DDI2, DNAAF19, CDC7, PACS2, TAF15, FOXN3, RSBN1, COQ8A, NWD2, CCDC83, UBN1, HEATR6, MTFMT, RASAL1, SYNGR3, SSX2IP, FAM13B, CEP192, RNF34, MBNL1, PSD3, KLHL10, SPTLC2, MAF1, FANCG, GCNT2, BBS9, TPP2, HSF2, SLC25A37, SAR1B, METTL14, HBP1, CMPK1, PMS2, CETN2, SLIT1, PRMT7, CACNA2D1, RBM18, DIPK1A, LTAP1, BLZF1, THRAP3, NUF2, HMGCS1, PALS1, NRK, BMI1, DEPDC1B, RSPH9, UBE2E1, GPD2, RER1, SNX17, PSMD3, FBXO42, CERT1, FYTTD1, HSF5, TMED10, TMEM259, MGME1, CHIC1, FBXO28, PPIB, ANAPC5, COMMD3, CACNA1H, DYNLT2, CNPPD1, ACSL4, TMUB1, RNF5, RAB35, APTX, KIF14, ARMC8, MPP1, SUMO1, MBD5, FAM76A, VTA1, SMARCC1, ABRAXAS1, HGH1, TACC2, IDE, SLC17A5, DNAJC28, MTA1, PELI3, ATPSCKMT, ZNF609, KLF8, GADD45G, STX1A, LYRM4, AKAP12, ATP6V1E1, ANKRD54, IKZF5, CSNK1E, GHITM, LRRN3, KNL1, GBE1, ELAPOR1, DEPDC7, FRA10AC1, MEX3D, INCENP, HSP90B1, FASTKD4, NDST3, CHMP1A, GPAT4, RFC4, PLEKHA8, TRAPPC2, ZDHHC9, PGP, TUT7, VDAC1, KAT14, NENF, HYLS1, KIF24, PPP2CB, SPATS2L, HS1BP3, QSOX2, TXLNG, GPHN, MYL4, DNAJB6, PPIP5K2, ODF1, GJA1, CDR2, DUSP22, CCSER1, FAM174C, GGPS1, WEE1, ZER1, TOM1L2, RBM46, FAM133B, GABRG3, GEMIN2, TRMU, LPIN2, ABCC9, HS6ST3, TPI1, VDAC2, NUB1, PTPN11

Column: 12864_2025_11944_MOESM10_ESM.xlsx-MS-Gene_Name; 12864_2025_11944_MOESM10_ESM.xlsx-MS-Symbol
Genes (1322): STMN4, TMEM106C, CEP89, ARG2, CCDC89, ANKEF1, CCDC63, LRRTM3, CENPX, MRPL47, GTF2A1L, RBM48, TENT2, CFAP99, CFAP69, LOXL2, FBXO39, ZNF622, PLXNA4, ASB7, ABCF2, CAB39, CAMK1, WDR27, RNF4, NRXN3, SEC22A, YTHDC1, PDGFD, ZDHHC1, CNN3, MKKS, TUBGCP3, C2orf76, PPP2R5A, KIF1B, BORCS5, NRAS, WDPCP, ICA1, ATP6V0A1, CPLANE1, CRYM, WDR64, SPATA17, ANKRD54, PIK3CB, SLC17A5, MEMO1, TEKTIP1, PHF21A, STK40, RNF139, KLF8, PAK1IP1, SHKBP1, TMEM87A, BLOC1S6, AXDND1, MACROH2A1, DRC11, RAD51B, TEDC1, IFFO1, AGTPBP1, PIGF, SIK2, C11orf97, PTPN1, CFAP70, BSDC1, DPCD, MAPT, RNF216, GID4, ODAD2, ARHGEF9, PUF60, C7orf57, PABPC1, FBXO8, BRAP, RALA, SNX3, ACOT7, ERAP1, MGAT4D, VTI1A, CCDC146, IBA57, DRC5, CKS1B, UBFD1, GPAT4, CEP104, ELOF1, ARMC2, KIF2C, EFCAB3, PMAIP1, KIAA1671, ACRBP, NEK10, PPP4R4, FBXO34, ACSS2, CFAP97, PPIL6, BPHL, TRPM3, PER2, FNTA, ZNF618, DAAM1, TOMM22, VDAC1, SMAP1, ARHGDIG, ARL4A, SPATA6, CLK1, EXOSC8, PTPRM, CACNA2D1, SPATA7, LGR4, PRDM4, MOK, NUB1, CNOT7, TMEM120A, IPO5, AUTS2, MUL1, CCDC170, TRIT1, HACD3, DNAI3, CHMP1B, IGF2R, IQUB, IFT122, NUP42, CEP85L, FNDC11, THOC1, FAM204A, SPTY2D1, SLC25A25, HACD2, COX10, TNFRSF21, ACSBG2, TSNARE1, ENTPD5, STOX2, SACM1L, ACP2, PACSIN2, SOX30, HSD17B4, GPR63, GADD45A, BRD1, ANKMY1, RCHY1, SSBP2, DPYS, CDK5RAP2, LCA5, LRRC61, RNF128, XPR1, SENP1, TPPP2, WDR20, COQ10A, CASC3, SEC13, HMOX2, SSX2IP, CCDC40, ARFGAP2, BBS5, CCDC77, GCNT2, CAST, TPRG1L, OSER1, NIFK, B9D1, AK9, CACNB4, NFYC, CCDC83, ARHGEF1, UFD1, RER1, AGBL5, FBXO22, GRAMD1C, CFAP57, ING1, CTNNA3, NATD1, DNAAF11, TPPP3, PDAP1, PIERCE1, FDX1, UHMK1, SORBS2, EMILIN2, TPST1, MPC2, TMTC1, WDR25, GRM3, FXYD6, VCF1, TBC1D5, CFAP144, USP42, DAAM2, APOO, CROT, UPB1, IQCH, NDUFAF8, FRMD3, NRDC, GFM1, COPS3, CDC14A, GOLM1, LONP2, THAP8, DTD1, NME5, RSPRY1, PLPPR5, CATIP, NUP54, CLXN, DLEC1, SMKR1, SPACA9, PSD3, IFT172, MTMR9, ARHGAP10, C1orf94, SPCS1, CRLF3, TIMM22, ANKLE2, NWD2, ARHGAP11B, SPACA1, NPHP1, ADAM10, AFTPH, CHN1, OSBPL1A, C22orf23, MACROH2A2, CLEC16A, ZFC3H1, CCDC174, CFAP77, CHD2, UBE2Q1, PPEF1, KATNB1, FBXW7, UBN2, DYNLT1, CCSER1, IFRD1, UBXN10, TIMM13, EIF4E, MYOF, FRS2, STON2, HYLS1, MSI2, CELF4, YOD1, MBD4, SPATA4, FMR1NB, PFN4, CDIP1, LSAMP, POLD3, MLLT3, ELOVL5, CCDC102B, MAST4, ST3GAL6, SRPK2, RNF166, RBSN, VPS37A, NDUFA8, NCOR2, GABBR2, IFTAP, SLC24A3, CADM1, PTBP3, INPP4A, SENP2, POLDIP2, RUFY1, RNFT1, DNAJC16, SAMSN1, MAK, XPA, NHS, UBE2R2, ORAI3, CYP46A1, ETNK2, H2AJ, UBR7, TMEM33, CNTFR, PHYHIPL, CIMAP3, RABGAP1, CFAP126, DLGAP2, RBBP6, DAGLA, ALOX5AP, EIF5A2, MTHFD2, PTTG2, DNAAF1, DNALI1, CDV3, TNNT3, STAMBPL1, PELI2, OAT, RGS22, RRP7A, CHMP1A, AAAS, GRIN2B, FAM241A, USP20, C1QTNF12, CDC14B, COX4I1, CFAP96, PLEKHA8, AMDHD2, BUD13, TUBB4B, ZBTB40, UBE3A, MED12, TXNDC9, SLC45A4, CFAP91, RECK, RNF26, PPARA, C2CD3, HK3, AKAP14, RBM18, TSEN2, GAPDH, CXorf65, CCDC34, CEP350, BEND3, C9orf85, RNF114, CSPP1, TSPAN7, ZMYND12, LMBRD1, CHKA, RCOR1, ADCY8, DNAAF2, KIF21A, DSN1, CMPK1, PWWP3B, AMER1, EPHA4, C21orf140, SAYSD1, SEC22B, SFMBT1, UBXN2B, SLC25A48, ABCG1, ATP6V0B, GPM6A, EFHC1, IFT54, NIT2, FGF18, CCDC148, ZFAND4, SNTG1, TRIM36, LBR, UBB, POLR1C, MOB1A, ENTPD4, VMA21, KATNIP, COQ7, TBC1D19, NDUFB6, IP6K1, TMX3, ASXL3, MRPS25, MTFR1, IFT56, NDUFV1, B3GAT2, BBX, DRC3, CDC20, TCEA2, PFN3, FBXO25, CFAP100, DNAJB6, UPP1, PLK4, HYDIN, TRIM42, DRC8, DHRS7B, SPMIP2, SCAMP1, GKAP1, REM1, SPMIP7, CENPW, RBM34, CYP7B1, MANEA, PTPRG, TEAD1, FAM114A2, RFC4, CEP120, DCAF12L2, CDC37L1, DLGAP4, NDUFA6, ARL2BP, SLC2A5, CEP95, SLC4A3, DNAJC3, CFAP44, EFHC2, KCNG2, SUN1, VPS8, HM13, CREM, CPLANE2, KIAA0930, ATP9B, RAP2A, YIPF6, FEM1C, AKIRIN2, UQCRB, USP7, LRRC51, ACACB, VWA3B, ANKFN1, PTPN5, C17orf67, NF2, PCSK1, RCL1, PRRT1B, ARMC9, YIPF5, SRR, GNB4, TFB2M, KBTBD4, TMEM138, LRRC57, GOLGA5, CIBAR1, GFRA4, ROBO1, MORN2, DNAJC28, MYL4, AGA, TCTN1, PFDN6, MOSPD1, DNAL4, NSUN7, CERS5, TMCO1, ALG11, KCNIP1, RFX2, MLF1, ETF1, KALRN, YWHAZ, ODF2L, MYO5A, RAB8B, CHMP7, TBPL1, GATAD2A, BEND5, TOGARAM1, SLC35A5, PACC1, RAPGEF6, SLC2A14, CIMIP2C, HEMK2, SH3BGRL2, CCNH, NDUFS3, CSGALNACT2, SYNGR3, KCNIP4, ROPN1L, COA3, GPS1, FBXO16, SARAF, ZNF608, NHLRC3, DALRD3, UBE2A, SDE2, NDC1, CCDC39, NUFIP1, UBE2U, SPATS2, SPAG17, CCDC27, TCF20, FAM76A, GSK3A, PLCXD2, IDH3A, UBE2H, ATXN7L1, ANKRD26, RNF13, ZNF451, FGFR1OP2, PPIB, CFAP58, BLTP2, PSPH, SPMIP4, TMEM126A, SPATA18, SPG7, ZCCHC10, LRRC18, HAPSTR1, CDKN3, TEKT5, BZW2, DRC7, MNS1, OSBPL11, MFSD1, FSD1L, UNC119B, FIGNL1, PICK1, TTC7A, TMEM50B, CFAP54, PACS2, CEP57, USP24, CDADC1, TRAPPC9, EVL, PIGL, CGRRF1, ASAP1, RMND5A, APTX, DDX21, TAFA1, ZFAND3, JAKMIP2, SYNJ2, FBXO21, PSMB5, COQ2, ST7, GPCPD1, PKD2L2, DRC1, AFG1L, NPAS3, WDR35, ZC2HC1C, DERL1, EDEM3, CDA, USF3, ODF2, TJP3, SNAP29, KCNU1, KDM1A, DYRK3, DYNC2I2, PRKX, DNAAF6, PDPK1, AMFR, PRKN, SCCPDH, EFCAB10, PNPLA4, RAB11FIP4, LRRC45, PCYT1B, XYLT2, RABGAP1L, SAR1B, UBE2J2, KATNAL1, NME7, CD2AP, LRIF1, KPNA6, ZNRF1, NTMT1, CACNA1H, NUP50, MAPRE3, CUL3, PSME3, PSMD2, ABLIM1, PPP6R3, GPR162, SLC39A9, CIMIP3, ACBD5, ARIH1, INTS11, JKAMP, PPP3R1, PDCL2, PEX1, DIAPH2, VASH2, RANBP9, RANBP10, CEP83, CCDC88A, FAM221A, KATNAL2, SH3GL1, NUP88, AHSA1, SLC25A37, ZPBP2, OTUD3, LATS2, ZDHHC21, RILPL2, ERI1, CFAP107, COX19, EIF2B2, ARFRP1, GRIK4, ARL6IP5, RANGAP1, TMEM250, SPAG6, PALS2, FREY1, RBM7, ABR, IFT52, BAZ1A, CHMP3, PCMT1, GPATCH2, PMPCB, WDCP, PINK1, GK2, ENKUR, FKBP14, RPGRIP1L, CENPM, UBXN11, TTLL13, ENPP4, DMAC2, TAF3, SCAMP2, MRPS11, FBXO31, FBXO30, IRF2, SLC25A5, PRKAB2, CKB, RNF19A, CFAP74, RNLS, SPSB1, IRAK1BP1, NAB1, EIF4G3, ADIPOR2, SDR42E2, MICU1, HTR1D, NEGR1, DERL3, PKLR, ORMDL2, PCF11, CSNK1G2, MRPS28, RASGEF1A, PRPF3, UQCR11, IFT140, LEPROTL1, UBE2E1, THAP1, NRBP1, ERLIN1, PRPSAP2, KIAA0319L, CPEB2, SULF1, DAW1, CCNB1, ALDH1A2, DUSP15, TEKT1, ZC3HAV1L, ENY2, IFT81, SNIP1, ATP5PD, OSBPL10, CABIN1, ODF1, TEKT2, MRPS5, ANKRD66, CCSAP, ADAP2, CAPZA3, IFT22, MAD1L1, TSPAN19, SIAH2, RNF38, HMBS, PDE10A, UBXN6, LITAF, TMED10, LRRC56, UBOX5, MAEA, RNF5, GPX3, DESI1, RMDN3, PIM1, RREB1, COPS7B, USP47, RPL35A, CDCA4, TFAP2A, DPP6, MCM10, AHI1, ALKBH4, YIPF3, LRRC34, IP6K2, NUP214, MRPL40, TXNDC5, TTLL2, ISG20L2, EIF2B1, EXOC5, NEBL, ASPH, RNH1, TTPAL, WASF1, DRC4, G6PC3, DRC2, NUMB, DNER, MRPS2, ZFAND1, HDAC9, THOC3, ARMH1, ATP6V1H, PIP4K2A, FER1L6, RIBC2, CFAP68, PDIK1L, LBX2, CBX7, DGAT2, SUMO3, PPCDC, SBSPON, CHD1, NUDCD3, LRRC46, DYNLRB2, BBS4, LRRC3B, MEX3D, SIMC1, TENT5D, TTLL10, CFAP65, CAVIN1, ACER3, CBY1, SUV39H2, CWC22, RNF152, C6orf89, PARP12, ME3, DNAJC2, TRIM33, RAB40B, KLHL14, KDM4A, MAML1, GHITM, DNAJA3, CEP55, SRP54, SPECC1, KGD4, SLIRP, EIF2A, DNTTIP2, CALN1, C11orf91, ZPBP, PHACTR3, SNRPN, CFAP161, PDCD7, SEC14L1, SYCE3, RWDD1, SIAH1, LRRC43, NDUFS4, CPSF3, TMBIM1, PRPF18, RSPH1, ORMDL1, MELTF, SIPA1L1, HABP4, LPCAT3, PUS3, RIN2, XRCC2, UXS1, SLC37A1, USP15, COQ6, YAE1, ERICH3, DNAI1, PTP4A2, EPRS1, ZNF217, ITPA, ZNF804A, KPNA3, DOP1B, CAMSAP1, UBE2O, OTUD7A, PDXK, CNOT9, EFTUD2, TIMM21, SEL1L, TBC1D32, UBALD1, LRRFIP2, EML1, PAIP2B, CCNA1, COX17, DNAI7, CEP44, RAB33B, KIF3B, NEURL1, CENPQ, PSMD1, ELAPOR1, SMG6, DUSP21, MXD4, OSTM1, TRAPPC2, IDH3B, DNAH3, CIMIP1, GSTO2, SPMIP6, TVP23A, CLCN5, EIF2AK1, NDUFAF4, ATRN, NDFIP2, MLLT10, MAP1A, FAM32A, CRTC1, PPP1R7, DLG2, OMA1, BRD3, ZNF711, PHC1, F9, CEP164, LEKR1, PLCZ1, ZC2HC1B, CLIC4, NDUFAF3, CCPG1, N4BP1, AMY1A, CDC40, FBXW4, PELI3, STIM2, PEBP4, ANKRD61, ZC3H15, PITPNM1, CUEDC2, KLHDC8B, TDP1, POLR1F, FBXL18, RAP1GDS1, COPS2, BARD1, NRG3, AGFG1, RNF113B, CEP41, CD82, SAP30L, KIF24, CAAP1, CDC26, PRKAR2A, TUSC2, BABAM2, ARHGAP21, CLK3, SLC39A3, RIOK1, JAM3, DNAJB13, ILRUN, ABRAXAS1, PCCB, KIF6, NECAP2, CSNK1G1, CIAO2A, SYNE3, DTWD1, KIF27, DAP3, EPN2, SLC30A9, CLMN, ANGEL1, ACBD7, ZDHHC13, NOL7, ENO4, KIF2B, ASB5, RAB8A, ABAT, TMEM18, EFHB, GABRG3, PPP1R42, SRSF10, TRIP12, GPA33, ANK3, USP6NL, CSMD1, DYRK2, PFKP, GGNBP2, BBS12, CKMT2, ZMYND10, QSOX2, UBN1, TFAM, PDCD2, CFAP300, ZDHHC9, YDJC, YPEL5, RCAN2, DNAI2, FAM81A, SPATS2L, METTL2B, PARP16, TRABD, KRT17, KXD1, LRP2BP, FZR1, CUTC, IMPG2, FXN, OXNAD1, GPC5, CFAP20DC, SRPK1, ABHD2, DRC10, RD3, EXOC6B, MGLL, KIF9, PDCL, KPNA4, NOB1, EXOC7, AK7, MDM4, TMEM35A, PEX6, NME6, SLC25A15, VDAC2, MYCBP, ZNF346, IFFO2, LRPPRC, WBP2NL, ZNF644, SKIL, ZC3H12B, ARFGAP3, SAXO1, MPI, TEX36, PRMT9, ITM2A, RFC1, ZC3H11D, P4HTM, KLHL10, RPTOR, CNPY3, DCUN1D4, IFT38, USP38, TIMM23B, SNTG2, ARID3B, PPP1R36, CFAP221, GALK2, CHCHD4, YIF1B, ARL3, TSGA10, AGPAT2, IFT27, COX7A2L, CADM2, ATXN7, SYPL1, GOT1, AKAP13, MED8, CHD7, LIN7C, SPATA16, MBNL3, CCDC191, RANBP3, IL1RAPL1, CUL4A, CFAP61, SHANK2, NRG2, MED19, CACNA2D3, FAM120B, DIS3, BAZ2B, YPEL1, ACR, ZNF598, TRMU, IGSF11, IFT46, NDUFB2, PDSS2, APIP, RSPH3, RNF138, SDC3, HERPUD1, FAM171B, RIC3, LRRC52, PUDP, PKDREJ, PDK3, PPP1R8, RERG, NFIB, KBTBD2, RPS6KA2, PDZD8, DNAI4, NUP98, LCA5L, AIG1, OSGIN2, PIMREG, VMA12, MRPL44, CBY2, C8orf88, CCDC166, CCDC181, DEUP1, DYDC2, EIF6, PWP1, MCAT, DYNLT2, RPAIN, L3MBTL4, VGLL4, MMP2, FBXL13, USP22, TMBIM4, CDC37, DUSP29, CFAP45, ARL13B, FGF7, MYO1A, C19orf44, CIMAP2, DIDO1, TIMM17B, MRAS, CCP110, CFAP90, GNPDA2, ZRANB1, ZNFX1, ADGB, PRDM10, ICMT, RSPH9, RCOR3, TMEM81, TPD52L2, YBX1, H3-3B, CFAP298, KIF23, MRPL51, SH3GLB2, RNF217, CRYZL1, PIH1D2, FAM53A, CFAP263, DBNDD1, LIN54, NDUFS6, MYCBPAP, SORCS2, THOC5, ZFAND6, LDHB, UNC50, TMEM259, ABCC9, FRMD4A, LARP1B, CAPZB, TMEM121, YIPF1, ZSWIM7, SMARCAD1, SDF2, TRIM45, EIF4H, HOOK1, LUZP1, CDC5L, CRYBB1, CCDC60, PNPLA7, DHX8, STAM2, HERC4, HIPK2, PNO1, ST3GAL5, FUNDC1, CDKL1, DPM1, PIGA, RABEPK, DRC9, PACRG, FNDC3A, TRMT2A, PRR11, ACTL9, THYN1, LTN1, RAB3B, DNAJC17, XRRA1, BMP6, SYBU, JUN, CFAP206, ZMAT5, DUSP14, TRPC6, DHX36, FOXN3, USP1, DDRGK1, DNAL1, MORN5, TMEM140, CFAP418, EIF1AX, ERICH6, SETD9, YPEL2, PKIG, STK11, CCDC92, AK6, BCOR, FBXO9, ATP11C, DNAAF19, GNLY, MORN3, FNTB, SGCB, CETN3, TEKT3
